Source: Rummagene, which extracts columns of genes from supplementary tables. Genes are given as human symbols even where the study used another organism, and not in the table's order.

Genes (14): EFCAB6, RPL13A, TERT, ARHGEF18, MYL11, SMUG1, RPS27, CEP68, PSMC3, RPL18A, SYNJ1, RALY, NDUFB9, RPS20
Column: Table_1.xlsx-skin_cancer_mutation_blocks-Unnamed_1
Caption: mutations. A list of the 15 most highly mutated blocks is shown in a **Supplementary Table 1**  Click here for additional data file

Paper: PMC6454009
